Paper: PMC3442400
Gene lists read by software from the paper's tables and supplementary files (Rummagene). Names were converted to human gene symbols, whatever the organism studied; row order is not kept.

Column: 3511.nxml--Gene_symbol
Caption: PC2 axis (Figure 2H). The representative genes (principal components) of the PC2 axis in **Table 1**  Representative genes in PC2 axis of the PCAACANFMODMGPLRRC48SLPIRAB11FIP4TLR5NEBLCAPGSLC26A4MIFCALR3ESPNSLC7A2CHRNA4ZBTB10ND3EFNA1RGMAENST00000390243GPA33CLMNKRT26YBX2EEF1GNAG18CX62KCNC2TSPAN33PTCH1DEFB126RAMP3CLEC4DNRAPOR2V2KCNH7KCNK17DRD1CTNNA2FMR1NBABCC12SLITRK3CIITAGP2OR12D3GALNTL4BRSK2L08961RAB33BELA1ASPAIL18RAPEPHA8CXCR6BAGESIRPGAF083118TSPAN16AF028840WIF1TTTY9ALRRC50ENST0000037416WFDC12
Genes (57): ABCC12, ACAN, ASPA, BAGE, BRSK2, CALR3, CAPG, CELA1, CHRNA4, CIITA, CLEC4D, CLMN, CTNNA2, CXCR6, DEFB126, DNAAF1, DRC3, DRD1, EEF1G, EFNA1, EPHA8, ESPN, FMOD, FMR1NB, GALNT18, GJA10, GP2, GPA33, IL18RAP, KCNC2, KCNH7, KCNK17, KRT26, MGP, MIF, MT-ND3, NEBL, NRAP, OR12D3, OR2V2, PTCH1, RAB11FIP4, RAB33B, RAMP3, RGMA, SIRPG, SLC26A4, SLC7A2, SLITRK3, SLPI, TLR5, TSPAN16, TSPAN33, WFDC12, WIF1, YBX2, ZBTB10

Column: supp_E11-10-0869v1_CombinedSupMats.pdf-0-Name
Caption: Supplemental Materials
Genes (14): ACAN, ALCAM, CD151, CD44, COL10A1, COL1A1, COL2A1, GAPDH, HAPLN1, NANOG, SOX5, SOX6, SOX9, TERT
